Gene lists read by software from the paper's tables and supplementary files (Rummagene). Names were converted to human gene symbols, whatever the organism studied; row order is not kept.

Genes (24): ARRB2, ATP6V0A2, BAG6, CH25H, CUL1, DOLK, DPM2, FDPS, FGF10, FPGS, GNRHR, HKDC1, IFT27, NES, NEUROG3, NUCLEOLIN, OPLAH, PDK2, PFKP, POLR2A, PUF60, RYR3, SLC16A2, SULT1E1
Column: mmc1.pdf-16-SLC25A11

Genes (24): AMBP, CACNA2D1, CD33, CGAS, CTBP1, DDHD2, FANCG, FXR1, HABP2, HTR3A, ITPR2, MAGI1, MAPKAP1, MOCS1, NRG3, NUP214, PROX1, SAR1A, SLCO1A2, SUMO1, TAF10, TAF2, TAF3, VARS2
Column: mmc1.pdf-16-PCARE

Genes (23): ACSM2A, C5AR1, CARS1, CD69, DLG1, GPD2, GRK2, IARS2, IGH, ILK, MSMO1, MTHFS, MYOD1, OCA2, PDHB, PGRMC1, PNPLA1, PPP2R2B, PRPF3, RPS20, UBD, UBQLN1, ZFHX3
Column: mmc1.pdf-16-CKAP4

Genes (22): COXFA4, CSK, CYP8B1, DCTN4, G6PC2, GLO1, KIF11, LAMB3, LTA4H, NDUFA12, NDUFAF3, PA2G4, PALS1, PLA2G1B, PPP2R1B, RIF1, RIPK2, ROBO1, SELENOP, TFAP2B, UBAP2L, UPF1
Column: mmc1.pdf-16-MYPN

Genes (25): ABCC5, ACTN2, CELSR2, CHRM3, CTTN, DNAH11, DNAJB1, FGF9, FOXL2, GTPBP3, INPPL1, KDM6A, MAP3K1, NDUFA10, NDUFB3, NFATC1, NRF1, OCLN, ORMDL3, PSMA1, PXN, RPS10, RSF1, ST3GAL4, ULK1
Column: mmc1.pdf-16-CDK9

Genes (22): ABCA2, ACOT1, ACSF2, AP4E1, CA9, CAMP, CX3CL1, EDA, FZD6, GLRX5, HLA-DMA, HSPA1L, ITLN1, MDC1, MRC1, NDUFA2, NFKBIL1, NUP133, PGAP3, SHOX, SHPK, TRPM7
Column: mmc1.pdf-16-GPC4

Genes (24): ACVR1, ADNP, AZGP1, CAMK2A, CCL18, CD5, CDSN, CEP128, CYC1, CYP4F12, DAP3, ENHO, M6PR, MX1, PAEP, PSMD4, RPL10, SCN10A, SLC7A5, STRAP, TRAPPC2L, TRPV6, U2AF2, ZNF423
Column: mmc1.pdf-17-NTRK3

Genes (24): ATN1, BMI1, BUB1B, CASQ2, CTSC, CYGB, DCTN2, DMAP1, FMO1, FPR1, GDF5, GDF6, GSTA2, IFT81, IMPG1, KDM5C, NFU1, PBX1, RNF220, RPS6, SAP18, SIPA1, SPHK1, STT3B
Column: mmc1.pdf-17-KRT10

Genes (23): BIRC2, CCN1, CNBP, CSNK1E, CSRP3, CTNND2, CUL4B, DHODH, GRIK2, H3-3B, IRF6, MSX1, NDUFB10, NHERF1, NPR2, PABPN1, PTGES, RB1CC1, RBL2, RERE, SDHAF1, TNFSF12, YWHAZ
Column: mmc1.pdf-17-IL1RL1

Genes (23): AK1, CLEC16A, CLPX, COL12A1, CRPPA, CSN1S1, DLG5, E2F4, ERG, GP6, HNRNPC, INS-IGF2, KLC1, MPC1, MS4A1, PIBF1, PRKAG1, S100A4, SETDB1, SGCG, SLC5A5, SMARCD2, VAMP7
Column: mmc1.pdf-17-BUB1

Genes (22): BDKRB2, CDH3, CHD8, CPN1, DROSHA, ERF, ESRRB, FARS2, FCN3, FOSL1, GRP, HACD2, HELLS, HSD17B3, HSF1, IL1RAP, MAFB, MFGE8, RXRB, SALL1, SART1, SNCG
Column: mmc1.pdf-17-NUSAP1

Genes (23): ARMC5, CEP85L, DCXR, DOK7, EIF6, GRIA3, HLA-DQA2, IMMT, MSTO1, NTHL1, PET100, POMGNT2, PSMC5, RPS24, SPIB, TARS1, TCOF1, TCTN1, TSG101, TYRP1, UQCRC1, USP9X, VAC14
Column: mmc1.pdf-17-PLIN5

Genes (23): A4GALT, ADAMTS4, ADCYAP1, AP3D1, AP4B1, ARID5B, BRF1, CD82, CLRN1, COLQ, G3BP1, GRM1, KLF4, MARK3, PLD1, PRKCG, RAN, TBL1XR1, TNFRSF13C, TOLLIP, TREH, YWHAB, ZDHHC24
Column: mmc1.pdf-17-CHD2

Genes (25): BCAT2, CITED2, CSNK2A2, DAAM2, DEK, DPEP1, DPP9, EIF4EBP1, FCN2, GJA4, HIC1, IGF2BP1, IQGAP1, MIP, MRPS7, MVP, NSMCE2, PABPC1, PRKAB2, PSMD9, PTGER4, SLC35C1, TUNAR, UBAC2, XPNPEP3
Column: mmc1.pdf-17-MIR362

Genes (23): AIF1, ASGR1, ATP12A, AURKC, CD1D, CRY2, DUSP1, DYNC2I2, FBXO11, HILPDA, INTU, NDUFB8, NOX1, PLAA, RBBP8, RGN, RRAS2, SIN3A, SLC26A9, SPEN, TNFRSF6B, TREM1, UTRN
Column: mmc1.pdf-17-DPH1

Genes (22): AP2M1, BLMH, CCL17, CDKN2C, CFAP20, CTPS1, DDX5, DRAP1, EGLN1, GGA3, HIP1, HYOU1, IBA57, INPP5B, MC3R, NCOA1, PLN, PLS3, RARS2, SMCHD1, SYNGAP1, TUBB2A
Column: mmc1.pdf-17-IGFBP5

Genes (22): ADPRH, AFG2A, COLGALT1, CXCR1, FHL2, FIS1, FUT8, HBS1L, HNRNPUL1, HRH1, PMPCA, POLR2L, PPP3CA, PSIP1, PSMA4, RFX6, SKI, SQOR, ST3GAL3, SYNE2, TUBGCP6, WDR81
Column: mmc1.pdf-18-ACOT12

Genes (25): ACSM6, ACTN1, AIMP1, AP1S3, ARSG, ATOX1, BAIAP2L1, CFD, CSNK1A1, DPYSL2, ESRRA, FANCE, GJA8, GLMN, INHA, KIAA0753, LOXL1, MCAT, NDUFA11, NRIP1, POMP, RACK1, SLC25A6, TACR1, TRAF3IP2
Column: mmc1.pdf-18-PSMC6

Genes (25): ARAF, BLZF1, BPI, CD320, CDH5, CRY1, CYP4A22, EEF2, FBP2, HMMR, LEMD3, MST1R, MTX2, P4HA2, PPT2, PTTG1, RICTOR, RPL27, SATB1, SCAF1, SLC25A22, SUGCT, TBCK, UNC45A, USH1C
Column: mmc1.pdf-18-KMT2C

Genes (23): APAF1, BGN, CCKAR, CPB2, CRABP2, F2RL1, FLG2, GPNMB, HMOX2, MAD1L1, MTA3, MYH2, NAAA, PCNT, PFKFB3, PMS1, PRKAG3, RBX1, RPS14, SLC67A1, SNRNP70, TAF1A, TUBA4A
Column: mmc1.pdf-18-TIAM1

Genes (24): ATP5MK, BOLA3, CD5L, CFL1, COQ6, CTSH, GABBR1, GNAT2, GP1BB, LPCAT3, LYRM4, MADD, NAA10, PEBP1, PHACTR1, PPP1R15B, PROZ, PTGES2, RAD21, RBFOX1, SLC1A5, SPINT2, SSB, TUBG1
Column: mmc1.pdf-18-ATXN10

Genes (22): ACSS2, ATP5PO, BMPR1B, COG6, DDAH2, DIABLO, IKBKE, ISCA2, MAP2K7, MFF, MYH10, PHB2, PSMB1, SIPA1L2, SKA2, SLC25A5, SLC9A6, SON, TAF8, TMEM165, TRIM8, ZNF408
Column: mmc1.pdf-18-ITGAX

Genes (23): BRD2, FLI1, GP9, LIG3, LRMDA, MARCHF5, MED13, MSH5, MXRA5, NHLRC2, PBRM1, PIGR, PTBP1, PTPN6, PYCARD, RECQL, REG1A, SERPINB3, SET, STT3A, TMPRSS2, UBE2I, VWA1
Column: mmc1.pdf-18-TAF5

Genes (22): ACOT11, ADAMTSL2, ARSH, ATP4A, B3GALNT2, BCO1, CFHR2, CXCL2, EFTUD2, GAS6, H2AX, HUWE1, ILF3, KCND3, LIN28A, NCOA2, OTUD5, PAPSS2, PDSS2, PSMC2, RPL18, TSEN54
Column: mmc1.pdf-18-ZFAT

Genes (24): ADCY5, AOPEP, CBLB, CCHCR1, COA3, CYP4F8, D2HGDH, ERFE, GJB6, GOSR2, KCTD7, LHCGR, LIN28B, NFS1, PQBP1, PSMB5, RBM20, RPAP3, SAMD9L, SLAMF1, SLC7A11, TAMM41, VANGL1, ZNF365
Column: mmc1.pdf-18-KIF7

Genes (22): AOC1, BAIAP2, CCDC47, CDK5RAP1, CDK8, CHMP1A, DEFB4A, DIS3L2, DNAJC30, FBL, GNAI1, IL15RA, ONECUT2, PLEK, PPP1CC, SAA4, SAT1, SLC22A3, SLC39A4, SLX4, TFF3, THRSP
Column: mmc1.pdf-18-DDR2

Genes (24): B3GALT6, BANK1, BBC3, BCLAF1, CBR1, CYP2A13, DNA2, IFT52, IL27, PAK1, PIGY, PLA2G2D, PPIF, PSAT1, RAB39B, RPS7, SDHAF2, SLC38A8, SPG21, SPINK5, TACR3, TICAM1, UQCC2, XYLT1
Column: mmc1.pdf-19-TOP3A

Genes (21): ACOT2, AFAP1, AHSP, ASTN2, CRABP1, DCK, FBXO38, FGL1, FZD5, GRM5, HSD17B8, LSM1, MOGAT2, NUP205, PER3, QARS1, SMARCD3, SSR4, TAF11, VARS1, VPS16
Column: mmc1.pdf-19-RHOBTB2

Genes (25): ACOT4, BCAM, CABP4, CCL26, CLASP2, CLASRP, DAZAP1, DOCK2, EHMT1, FGF5, MYBPC1, MYO18A, PSMA5, RDX, SAA2, SARS2, SCN11A, SELPLG, SPHK2, SUN2, SYNCRIP, TAF4B, TSHB, UBR4, VIRMA
Column: mmc1.pdf-19-SSR3

Genes (22): ARHGAP1, ASNS, CAPN2, DEFB1, DHX38, FITM2, FREM2, FST, GJB3, GLRX, KCNJ8, MARCHF7, PDK1, PECR, PORCN, RPS17, SIK1, SPATA2, STK4, TOMM20, TOPORS, U2SURP
Column: mmc1.pdf-19-KMT5B

Genes (24): ACTL6A, ALDH1B1, CAV2, CCL7, DVL3, ECHDC1, ERVW-1, FAM111B, GPER1, IGFBP4, LSS, MLX, NUP160, NUP62, PAK2, PDPK1, PLB1, PSMB3, PSRC1, RETREG1, SLC22A7, SNX14, STH, WDR62
Column: mmc1.pdf-19-RBBP4

Genes (23): ACSM5, ADCY6, CBR4, CEP41, CMA1, DCAF1, EFS, EIF4E, HDC, HLA-E, KISS1R, KPNB1, LAMA5, MAP2K4, MRPS22, PDE6C, PITPNM1, PRKAR2B, SIX3, TRNT1, TRPC4AP, UBTF, YWHAG
Column: mmc1.pdf-19-MDH1

Genes (25): ACOT13, AQP4, AQP7, ARSK, AS3MT, CASP6, CKAP2L, CXCR5, GRIA2, HACE1, HESX1, HNRNPM, IFI16, KRT16, MARCHF8, PSMD10, RAB11A, RPL8, SLC25A16, SSTR2, TMEM127, VANGL2, VPS11, ZBTB20, ZFPM2
Column: mmc1.pdf-19-PDYN

Genes (23): AIM2, CCR4, CCT2, COG5, CSNK1D, CTRC, ECM1, EPHB2, GFI1B, H3C1, H3C12, MICAL3, MIPEP, NXF1, PIKFYVE, PPIA, PPM1D, PRRC2A, RNMT, S100A1, SLC25A3, SLC35D1, TBC1D4
Column: mmc1.pdf-19-PIAS1

Genes (25): ADORA1, B3GAT3, BCOR, CD2, CDK7, CNGB1, DDR1, FAXDC2, FBLN1, H1-4, H3-3A, MAPK8IP1, MLKL, NAF1, PGD, PIK3R4, PITX3, PRMT1, PSMA2, PUM1, RTN4IP1, RUVBL2, SOX11, VAMP4, VPS41
Column: mmc1.pdf-19-CERS2

Genes (24): ACTN3, AGTRAP, AHNAK, BACH2, BPTF, CD1A, CDHR1, DHX30, DLG2, FERMT1, FGF4, GABRD, LGALS9, LIMK1, LMAN1, LRRC37A2, LY96, MATK, PSORS1C1, PTGER2, RPL26, SART3, TXNRD1, USP18
Column: mmc1.pdf-19-CRBN

Genes (24): AKAP13, B4GALT7, BLOC1S3, CAVIN3, CRHR1, EXOSC10, FCGRT, HLA-DMB, JARID2, LIG1, MACROH2A1, MATN3, NME2, PRSS2, PSMD12, PSMD14, RFT1, SAP30, SERPINB1, SH3BP2, SLC9A9, SOX17, TOP2B, TRIB3
Column: mmc1.pdf-20-PDGFA

Genes (24): ACBD4, ACTG2, APLNR, CD74, CNOT1, COPS5, GBA3, H4C3, HLA-DQB2, HNRNPF, IGFBP7, INPP5K, LAMA3, LDAH, LEF1, LSM6, MTHFD1L, PLCB3, POLB, PRKCI, PSMD1, PTP4A1, SKA3, WNT3A
Column: mmc1.pdf-20-MIR382

Genes (23): ACER3, CCT5, CTBP2, DDX41, DGKQ, EED, IRF2BP2, LAMB1, MCM3, METTL3, NOG, NUP85, PDE2A, PDE3B, PREPL, PUS1, RAI1, RETNLB, ROM1, SLC45A2, SP3, UGDH, VIL1
Column: mmc1.pdf-20-WEE1

Genes (23): ALCAM, BAG1, CHST3, DAAM1, DNAJA1, FCGR1A, GPRASP2, GTF2E2, HAO1, KCNA2, KCNN3, MRAS, MRTFA, MYH3, PRKCE, RAB10, RHEB, RPS15A, S100A12, SAMM50, SESN2, ST6GAL1, TRPM3
Column: mmc1.pdf-20-SRF

Genes (23): ABCC11, ARMC9, CBX5, DDB2, DDX6, DSPP, EXO1, HNRNPDL, IBSP, IST1, LETM1, MACROD1, MAP3K11, MUC6, MYO6, ORAI1, PPP1R3B, PRDM1, RP9, RPS27, SIX5, TAB1, WWTR1
Column: mmc1.pdf-20-RPL31

Genes (23): ALG11, BUD13, CACNA1G, CD151, CLEC12A, DDX1, EAF1, EEA1, EPHA3, HES1, KLLN, LOXL2, MEGF10, MTDH, MYO1E, POU1F1, RPS6KA1, SFN, SLC17A1, SLC31A1, SORBS1, TRAM1, UBIAD1
Column: mmc1.pdf-20-UBQLN4

Genes (24): ABHD16A, ARRB1, ATP13A3, BAG5, C1GALT1C1, COG7, DCT, ELOC, KAT2A, KCNA5, MAL, MAPKAPK3, NIPAL4, PDCD6IP, PIP, PLA2G3, RING1, RNF113A, RRAS, SFXN1, SLC17A3, SUMO4, TBXA2R, UBE2T
Column: mmc1.pdf-20-H4C1

Genes (25): ALG14, ANXA6, APCS, ATP2B2, CGB5, CNOT3, CRK, EPB41, FOXE1, GLT8D1, GPC5, GREB1L, ILKAP, IRS4, MSRA, NUDC, OXSM, RNF31, RPL7A, SLC1A4, SLC39A7, SOX3, SPRED2, THY1, TNKS
Column: mmc1.pdf-20-COLEC10

Genes (24): ABCF1, ATP5F1B, H2BC21, H3C13, ITGA1, LAPTM4B, LSR, MYOM2, OSBP, PANK1, POU2F1, PPP6R2, PTPN13, RP1L1, SLC6A1, SPAG16, TCP1, THADA, THEM5, TMEM63A, TMEM94, UTP4, VPS26A, VPS51
Column: mmc1.pdf-20-TIMM50

Genes (24): AP2B1, ARHGEF2, COG4, DAP, DECR2, DNAJC12, EPX, GART, GPIHBP1, HAO2, ID2, IVL, MEAF6, MLN, OTUD6B, PDE6D, PLIN3, PSMB2, PTPRD, RPL13, RPL22, RPS15, SRSF1, TRIP4
Column: mmc1.pdf-20-FYCO1

Genes (22): AUTS2, CCL27, CMYA5, CPAP, CXADR, DCAF5, EIF4A1, GYPC, HPS5, HRG, JPH1, KLB, NECAP2, NSUN2, PPA2, PSPH, RCVRN, RPS28, RPS29, SLC8A1, SYN2, TMEM258
Column: mmc1.pdf-21-DHRS9

Genes (25): ACD, ALDH3B1, ANAPC1, AP1S2, ATP6V1B2, BCL3, CARTPT, DNAAF11, FLOT1, GNB5, HPS6, ITGA8, KIFBP, KLF5, KRTCAP2, LSM5, MAPK12, PROP1, RPL35, RPS11, SERPINE2, SFTA2, SGF29, SIX1, TJAP1
Column: mmc1.pdf-21-TRIB1AL

Genes (25): ARID4B, ATG14, CUX1, EPG5, FCER2, GRM7, GZMA, MAN2C1, MARS2, MCAM, MT3, NARS1, NMT1, PIM1, PPP1R1B, PSMD6, PTDSS1, RANGAP1, RPS18, RPS3, SEL1L, SLC20A1, TRH, TRIM25, ZFYVE19
Column: mmc1.pdf-21-MGAT5

Genes (23): ADAMTS3, ARID4A, AWAT2, CHRM2, CNTNAP4, EMSY, EPB42, GIP, GSTA4, ICMT, LUM, MACROD2, MFN1, MUC12, NDUFB7, PCSK2, PNMT, PTGES3, RNPC3, SFRP1, STX5, TMED10, TNFSF13
Column: mmc1.pdf-21-ESCO2

Genes (24): B3GLCT, BAZ1B, CERT1, CKS1B, CXCL13, DNM3, EMILIN1, FSCN1, GRID1, MGA, MSX2, PLAG1, PPP1R10, PPP1R13L, PRKCH, RAP1A, RFX1, SIRT4, SLC22A9, SPAG8, SVIL, TMCO1, USP14, ZMIZ1
Column: mmc1.pdf-21-SIRT5

Genes (25): ADAMTS2, ANOS1, CXCL11, FKBP4, GPC6, HOXB13, IFNL4, LMF1, MACF1, MAPK7, MCM7, NEDD4, NEDD9, NR2C2AP, PCBP2, PITX1, POLA1, RNF43, RPL35A, SARM1, SCLT1, SELENOI, SOS2, TFF1, USP48
Column: mmc1.pdf-21-ACAD10

Genes (24): AP1G1, CCKBR, CSMD1, CSTA, FAT1, FDX1, FIBP, GCM2, LNPEP, MDM4, MED24, MEIS1, MYL3, PZP, RAD54L, RPL15, SLC18A1, TBL2, TBXT, TECPR2, TK1, USP1, VDAC2, ZNF469
Column: mmc1.pdf-21-TRV-AAC1-4

Genes (22): ADAM9, APOBEC3G, ATP6V1A, CCL21, CPQ, DPP10, GGH, GNAI3, KAT6A, KATNIP, LRRC8A, MCM8, PDAP1, PLCD1, PSMD7, RS1, RXYLT1, SERPINB2, SETD5, TAGLN, TAOK1, WDR48
Column: mmc1.pdf-21-CELF1

Genes (25): AIMP2, C12orf43, CASP8AP2, CCAR2, CHD1, COA6, CXCL16, DERL1, DUSP6, ELK1, FKBP1A, HECW2, ING1, KDSR, LEMD2, LONP2, MMD2, NEXN, NUMA1, PLAAT3, RNASE2, RPL6, SEMA5A, ST14, TIFA
Column: mmc1.pdf-21-RAD51B

Genes (24): AADAC, AFF4, ATAD1, BMP15, CBX3, CCL22, CDCA8, FREM1, HSD17B2, KIF14, LAMTOR2, LMO2, LPCAT1, MIB1, NPR3, NTF4, NUP155, OSMR, PIGN, PRMT5, SLC25A32, SPATA13, SRR, TNFRSF25
Column: mmc1.pdf-21-LPXN

Genes (21): AKR7A2, ARHGAP31, CAVIN2, DAGLA, EEF1G, EXOSC2, FGR, FLRT1, FRA10AC1, HARS2, HNRNPD, KCNA3, LRP4, NUP188, PPP5C, RASA2, RDH11, RTN4R, SPOP, UBE4B, VEGFB
Column: mmc1.pdf-22-ARCN1

Genes (23): AHCYL1, ALPI, ATXN2L, BRCC3, CTNNA2, HPS3, ICAM3, KCNQ3, MCM6, ME1, OGA, PACS1, PARVB, RNF2, RPS23, RPS25, S100A7, SF3B4, SPRED1, SQLE, STC1, VASP, WNT10B
Column: mmc1.pdf-22-NR1D2

Genes (24): BAG2, CCDC22, CCNT1, CEBPE, GABBR2, GGPS1, HCN1, HS3ST1, MBNL1, MID1, OPN1LW, PAGR1, PLAGL1, RPL9, S100A6, SALL4, SEC31A, SERPINB5, SLC35A1, SOX5, ST3GAL5, TET1, THBS4, TUBA1C
Column: mmc1.pdf-22-PAICS

Genes (24): ANKLE2, CDIPT, DBN1, DDX17, DNMBP, DPYSL5, FPR2, IGBP1, INHBA, KLC2, LPAR1, MAPK11, MTARC1, NCAN, NCR3, NOC4L, RHBDF2, RPL3, SIM1, SLC6A9, STAG2, TARS2, UGT2B28, ZBTB16
Column: mmc1.pdf-22-CYSLTR2

Genes (23): AIG1, ARNT2, ATF3, CD276, CLPTM1, COPB2, EIF4A3, H4C16, IGF2BP3, KPNA2, LPO, MAD2L1, NDUFA8, PARD3, PCYT2, PPP2R5D, RGS6, RPS9, SEC23A, SPART, THEM4, UBA52, UHRF1
Column: mmc1.pdf-22-TRN-GTT2-1

Genes (25): ACSM4, AUP1, BNIP3, CAMKK2, CD24, CENPE, COL13A1, CTHRC1, CYP20A1, DGCR8, E2F3, EEF1A2, KNSTRN, LIAS, MGAT2, MPP2, PEG10, RPL27A, RPS3A, SAFB, SNRPD1, TNRC6B, TOM1, USP24, ZFP36
Column: mmc1.pdf-22-PLCB2

Genes (23): APOF, CANT1, CIDEA, CPSF7, CYFIP1, DIS3, EYA4, GMPPA, GTF2H5, IER3IP1, KLK6, MACC1, MSBP1, NOTCH2NLA, PSME3, RBP2, RHOD, SOCS2, TAGAP, TBX3, TGM3, TTF2, VSX2
Column: mmc1.pdf-22-ISCA1

Genes (24): AEBP1, ALDH16A1, AP2A2, CXCR6, ERRFI1, ESD, FAU, GFI1, GNAT1, GRB10, JAG2, KRT2, LCP1, MBTPS1, NEFM, NSF, PLA2G2E, POLR2B, RBM10, RPN1, SMPD2, SRCAP, TMEM38B, TMSB4X
Column: mmc1.pdf-22-FAP

Genes (23): BCL2A1, CBX1, CENPB, CLCA4, CREM, CRKL, FUZ, H4C5, HNRNPL, LAP3, MEGF8, MTMR3, MYO15A, NEK2, PABPC4, PLEKHM1, POLR1H, PTGR1, RFC2, SLC44A1, SOX6, TBCD, VEGFD
Column: mmc1.pdf-22-CLIP2

Genes (24): APH1A, BBOX1, CBY1, CDK13, CLMP, DOCK11, DPF2, ECH1, GATAD2A, GPAT3, HAND2, HGS, IL32, KCNJ6, MAPKAPK2, MTHFD2, NDRG2, NPLOC4, RBMX, RCAN1, TNFRSF17, TRDN, WAC, ZMYM2
Column: mmc1.pdf-22-ACBD3

Genes (25): ADAMTS18, ADSS2, AP2A1, CPSF6, DAB2, DDX21, DSC3, FRAS1, FZD7, GABRA2, HPR, ITGB6, KDM4B, LATS1, LGALS4, MAML2, MITD1, MMP19, NUDT1, PDE4B, RHOF, ROR2, SCG5, SPAG7, TNRC6A
Column: mmc1.pdf-23-PI3

Genes (23): AGR2, AMPH, APLP2, AQP5, CD1E, CHDH, CISD2, EIF5A, EXTL3, HMCN1, HSPB3, KANSL1, NOA1, PAAF1, PXK, RCOR1, RPL7, SNX10, SUGP1, SUPT16H, TPT1, VPS52, WIPF1
Column: mmc1.pdf-23-MCHR1

Genes (25): ACOXL, AMBRA1, BCAP29, CALCOCO2, CHN1, CPE, CYP39A1, DNAJC3, EMP2, H4C6, HRH2, MIDEAS, NEGR1, NR2F1, OBSCN, PISD, PSMB6, PYURF, RPL10A, RPLP2, SF3B3, SIK3, UBA5, YTHDF2, ZFP57
Column: mmc1.pdf-23-SRP19

Genes (24): ANKRD1, AQP3, BIVM-ERCC5, CD22, CLCN3, COG8, CYP2S1, DACT1, DCLK1, EIF3E, FERMT3, IL1R2, IQSEC2, KDM6B, KIF23, MPP1, MYOG, PCMT1, PHIP, PSMD8, TEAD1, TRPA1, TUBGCP2, TWIST2
Column: mmc1.pdf-23-SLC2A5

Genes (23): CAND2, CHRM1, EBF3, EMC1, GIPR, ISL1, MAT2B, MIEF2, PAX7, RABL3, RHOT1, RIN2, RNF5, SMPD3, SRSF6, SSR1, SULT2B1, TNFRSF12A, TNNT1, TOR1AIP1, UGGT1, UGT8, WNT7A
Column: mmc1.pdf-23-TUBA8

Genes (21): BCAT1, C1QTNF5, CBFB, CCN6, DGKB, DUSP19, EIF2AK1, HDGF, ITGA7, NFATC2, NTN1, PCTP, PGAM1, RPL4, SAMD9, SYN1, TNNC1, TRIM24, TTLL5, USB1, ZDHHC5
Column: mmc1.pdf-23-SDC4

Genes (22): ADAMTS1, ARF6, BEGAIN, CHMP4B, CNTN2, CPLX1, CTR9, DHX15, DSTYK, GADD45A, HPS1, ID1, INPP4A, MAP3K14, MED15, MGAT1, NAT8, NR4A3, QKI, RPS4X, SFRP5, SSRP1
Column: mmc1.pdf-23-SNTB1

Genes (23): ABHD2, ABRAXAS1, ACYP1, ADTRP, CACNA1B, COX16, CYFIP2, DHRS4, EDEM3, GCSH, HGFAC, HPS4, HR, KERA, LRP1B, NBR1, PLD2, PTPN12, RAPGEF2, RNASE4, SIRT7, SLC23A1, STARD3
Column: mmc1.pdf-23-RPL12

Genes (23): ATP11C, BCL7B, CCDC88A, CUL2, EVC, FAM161A, H1-2, JUNB, MCM2, MMP11, NPRL2, PAM, PRIM1, PTPRN, PUS10, PYCR2, RAD23B, RHOC, RPL38, SRRT, TERF2IP, TYSND1, WDR11
Column: mmc1.pdf-23-HMGCS1

Genes (23): ADAMTS5, BAMBI, CCN4, CDC25C, CEP63, CLDN2, CLIC1, EIF4B, ENTPD5, GCN1, GGT5, H2AC20, HAGH, HSD17B11, MPLKIP, NNT, PPAT, PREP, RPL19, SNRPD2, SNTB2, SUZ12, TRPC1
Column: mmc1.pdf-23-LCN1

Genes (25): ADRA2B, BCL11B, BCORL1, CELSR1, DYNLL1, FAT4, H3C14, HECTD4, HNRNPR, LYVE1, MYO1C, NCLN, NPEPPS, PCM1, PIGV, PMPCB, PPID, PPP3R1, PRDM2, RAB3GAP2, RPL13A, S1PR1, SPRY4, TIGAR, WDR1
Column: mmc1.pdf-24-MTCH2

Genes (22): ANKRD55, ANTXR1, ANTXR2, CAVIN4, CDH11, CYP2A7, H4C9, JPH2, KCNK3, MANF, MORF4L1, PIP4K2A, PIPOX, POMK, PSMD13, RALY, RARG, RPS5, SIAH1, SIK2, TRIP13, UBE2N
Column: mmc1.pdf-24-MNAT1

Genes (21): APOBEC1, ATP6V1E1, BST2, CAMK4, CD1C, CEBPD, DHX36, HSPB2, LPGAT1, MRPL3, PKN1, PMVK, POLR2E, RPS2, SINHCAF, SSTR3, SUV39H1, TP53RK, TRIM63, USP15, VMA21
Column: mmc1.pdf-24-IQGAP2

Genes (25): AWAT1, CCR9, CDC20, COL4A6, CUL4A, DCLRE1B, DERL2, EGLN2, EIF2S3, EIF3B, ELP4, GDF11, HSPE1, IL17RC, LCP2, LMTK1, MMD, NELFE, PDXDC1, SEMA7A, SEPTIN5, SLC38A2, STAC3, TBL1X, TEC
Column: mmc1.pdf-24-HNRNPA3

Genes (24): ADARB1, BTN2A1, CADM3, CCS, CD70, CMIP, CSE1L, ESRRG, ETS2, GPAT4, KPNA1, KRT9, LALBA, MAP2K3, NCAPD2, NRBF2, PIGO, PLA2G15, PTCH2, SLC4A11, SMAD1, VPS37D, VPS53, VPS54
Column: mmc1.pdf-24-NHEJ1

Genes (24): ADH6, ANKK1, ANKRD17, AP1M1, BEAN1, CCBE1, CCL8, CNDP2, ELAVL4, FKBP6, GABRA3, HSPA2, KRT13, MPST, PLA2G4C, PROK2, RAB6A, RBBP7, RPS16, SULF1, TNFSF14, UBA2, ZHX2, ZNF513
Column: mmc1.pdf-24-ASXL2

Genes (22): CES3, EEF1D, FMN2, GJB4, GTF2IRD1, H1-3, HSD17B7, LTB, MAP3K8, MYO1B, NAB2, NCR1, NPR1, PGRMC2, POLR1D, POLR2G, PRPF19, QRICH1, SMS, SOX18, UBR1, ZFAND6
Column: mmc1.pdf-24-USP20

Genes (23): ACTR2, ADSS1, ATL3, CPA1, DEAF1, EXOSC1, FGL2, HCCS, HDLBP, LAMA4, MAPK8IP3, MRC2, MS4A2, MSLN, NELFA, RGS2, RPA2, STAG1, SYNPO, TBCB, TCF12, TCF19, XPO5
Column: mmc1.pdf-24-SNRPE

Genes (23): C12orf57, CASQ1, CFL2, DLX5, DUOX1, KANK2, LPIN3, MED17, MUS81, NANS, NRGN, PAPSS1, PTCD3, PTGDR2, RSAD2, SERPIND1, SGMS2, SLC25A37, SRPRA, TMEM218, TPCN2, TSEN2, WNT10A
Column: mmc1.pdf-24-CYP21A1P

Genes (24): CCNG1, CCT6A, CLPS, DNASE1L1, FGF17, GET3, GSTK1, IGFBP6, KCNH1, MTX1, NUB1, ORC4, POLR1G, PPA1, PRUNE1, PTN, RILPL1, RPL14, RXRG, SDR9C7, SLURP1, SNRPA, STIP1, TENT5A
Column: mmc1.pdf-24-TIMM22

Genes (22): ASPSCR1, ATF6B, BLOC1S2, CYSLTR1, EIF3A, KIR2DL2, LAMTOR5, LMBR1, MRAP, NTNG2, PCBP1, PET117, POLR2D, PRICKLE1, RPLP1, SEMA3E, SLC22A6, SRRM2, TMLHE, TPM4, VAV1, ZNRF3
Column: mmc1.pdf-25-CENPA

Genes (24): CEP55, CNGA1, DCD, EIF3F, EIF4H, EML3, FBXL5, FOXN1, HLTF, HM13, HTR6, KHSRP, LAMA1, MRM2, NCBP1, NDST1, NEU4, NOP2, PNPLA7, PRDX4, RPL23A, TENT4A, TSPAN7, USP11
Column: mmc1.pdf-25-LAS1L

Genes (23): ANKS1B, APOO, ARPC2, ATP2A3, BACH1, BAG4, CASZ1, CCT3, CFAP276, FSHB, GNG3, H4C11, HIF1AN, IL5RA, LHX4, MYSM1, PDCD1LG2, SCTR, SFXN4, ST13, STK24, TOGARAM1, ZNFX1
Column: mmc1.pdf-25-NPY2R

Genes (24): B3GAT1, BUD23, C1GALT1, CD1B, CLCC1, DARS1, DHRS2, ELOB, ETV4, G0S2, GAL3ST1, GRHL2, HYCC1, INA, LFNG, MEF2D, NANOG, PEX11A, RMI1, RO60, SERBP1, ST8SIA1, TPD52, TUBGCP4
Column: mmc1.pdf-25-PLOD3

Genes (24): ALX4, ATP2B4, C5AR2, CCT4, CFAP299, COL14A1, FOXK1, GHRHR, GK2, ISG20, MCM9, OSBPL8, PCSK6, POLR2C, RAB1A, RALA, RECQL5, RORB, RRP1B, RTRAF, SNW1, UBE2G2, UBR5, VDAC3
Column: mmc1.pdf-25-SF3A3

Genes (24): ACOT6, AKAP10, ANP32A, ATP8A1, CDC45, CEP89, CFAP61, FARP1, FRMD4A, FUNDC2, GNA12, GTF2B, JPT2, LAMC1, NFKBIE, NOP58, NUDT7, PBX2, POLR3H, PRICKLE3, RGS4, SPECC1L, SUMF2, YBX3
Column: mmc1.pdf-25-SFRP2

Genes (24): ACTR3, CAMK2D, CCNC, CCT7, CCT8, CSAD, EREG, HLA-DOA, IRX3, MPZL1, MVD, NFIX, NUP153, NXN, PDIA6, PLPBP, PSMF1, PTPRO, RAB29, SEC16A, SH3KBP1, SLC23A2, SYT7, TLK2
Column: mmc1.pdf-25-ST3GAL1

Genes (24): ALPK1, AP3B2, AVPR1A, BCO2, BNC2, CHMP5, CMKLR1, DR1, ECHDC3, EOGT, GMPS, GNG12, GPX7, IFT57, LAPTM4A, NLRX1, NUP37, PHLDA2, RGR, RPL17, RPS8, SLC24A1, TMEM175, UBE3B
Column: mmc1.pdf-25-TRPM1

Genes (23): CABIN1, CAPN5, COLEC11, CRLS1, EFNA1, FSTL1, H4C8, HSPH1, HTR2B, IRAG2, LSP1, NT5C1A, PINX1, PKD1L2, PPP1R12A, PTPRJ, RAB5C, RDH10, RNF146, SF3A1, SLC7A2, TFB1M, TRPC3
Column: mmc1.pdf-25-MIR517A

Genes (24): AQP8, CA1, CALD1, CCNA1, COX4I2, CYP2F1, DEF6, EIF4A2, EMG1, FRZB, IL25, KAT8, KLHL40, NIN, NISCH, OLIG2, P3H2, PHF21A, PNLIPRP2, PRSS8, RRAGC, RSPO3, SLC4A7, YRDC
Column: mmc1.pdf-25-CRIPTO

Genes (25): ACOT9, ADCY1, ANO3, EPS15, FMO2, GIPC1, HMGN1, IL1RAPL1, IRF9, ITGB5, KLF2, KLHDC8B, MAP2K5, NRCAM, PDCD4, PRPS1L1, RBM15, RMDN3, ROS1, SCRIB, UBE2D3, VPS35L, WBP11, YTHDC2, ZMYND11
Column: mmc1.pdf-26-VPS37A

Genes (23): AKAP1, AKR7A3, CENPC, COQ3, FLII, FSTL1, GMNN, GNL3, HLA-DRB4, KIF2C, LIPH, LTB4R, METTL16, ORM1, PANX1, PDGFC, PPP2R3C, RPN2, SLC15A1, TGDS, UBXN1, UQCC3, VNN1
Column: mmc1.pdf-26-MLPH

Genes (24): CLDN10, CTF1, DAB2IP, FKBP14, GATAD2B, GPSM3, KCNJ16, MYLIP, NUCB2, PCSK5, PELP1, PLK4, PRDM5, PTPRU, PVR, RBM39, RPL21, RREB1, SLC25A28, SND1, STAMBP, THOC6, TRA2B, XAB2
Column: mmc1.pdf-26-SRPK2

Genes (24): APC2, BIRC6, CDIN1, CHP1, EFNB1, EGFL8, EGLN3, EIF3L, ESS2, GPR161, ITSN1, MKRN3, MT1E, MYH8, PACS2, PES1, PKP1, RANBP1, RCC1, SLC30A5, SLC30A9, SLC5A8, SPRTN, SRSF3
Column: mmc1.pdf-26-H3C11

Genes (21): AZU1, CCDC28B, CCNE2, CRYGD, GSDMD, HIKESHI, MARCKS, MBD2, MGAT3, NFIB, NOX3, PCSK7, PDE4DIP, PEDS1, PRRX1, SEC24B, SH3GL2, STAP1, TIE1, TPRA1, TRAPPC10
Column: mmc1.pdf-26-MCTP2

Genes (24): CDC25B, CRADD, CSNK1A1L, CYB5B, DNAJC9, H4C2, HNF4G, HS6ST1, HTR4, KDM5B, MEOX2, MESD, NAPEPLD, NFKBIB, PGP, PIK3C2G, PRR12, PSD3, PSMD11, PSORS1C2, RNF139, TLL1, TRMT1, ZNF699
Column: mmc1.pdf-26-SASH1

Genes (25): AFF3, ASPG, BABAM1, BLOC1S5, CDC16, CERS4, CNOT2, CREB3, DLG3, E2F2, GDI1, GTPBP1, KPTN, MAGEL2, METAP2, PDE10A, PKN2, RAB3IL1, RPS12, SRP72, TMEM97, TNNI2, TSBP1, UBE2J1, UIMC1
Column: mmc1.pdf-26-H4C14

Genes (25): B4GALNT1, C1QTNF1, CLC, DHX37, ENPEP, GET4, H2AZ1, IPO8, KLRC1, LCLAT1, LMOD3, NFE2L1, NUDT19, OLA1, PATJ, PHF6, POU3F2, RASSF2, RIDA, RTF1, SIDT2, SIGLEC1, SLC24A4, TRPV5, UFL1
Column: mmc1.pdf-26-HDAC5

Genes (23): ADCY8, ATP5F1C, CLDN5, H4C13, INHBB, ITIH2, KIF20A, KPNA3, KRT6A, MRPS28, NFIC, NLRC5, NPY5R, OLFM4, PI4KB, PIGG, PTCHD1, RPL30, SLC32A1, TNS1, WDR26, ZMYND8, ZSWIM6
Column: mmc1.pdf-26-RNH1

Genes (23): ATP8B3, CEP152, CEPT1, CHD1L, CLYBL, CTAG1B, DNAH10, EPHA1, FCHO1, GDF9, GTPBP2, IL13RA2, MAPKAPK5, MEIS2, MOK, NEK3, NFIA, NRG4, RPS13, SMC5, SMG9, SRM, WASL
Column: mmc1.pdf-26-MTIF3

Genes (24): AZIN1, CCNK, COP1, DUX4, GPR65, GSDMA, HAPSTR1, LGALS2, MYO10, P2RX4, POLK, PRORP, PRPF40A, RAB4A, RAD23A, RETSAT, RPL34, SLC16A4, SLC24A5, TBC1D7, TMX1, TTK, UBE2J2, UFM1
Column: mmc1.pdf-27-CNTN1

Genes (25): AATF, APPL2, ARHGAP24, ATP5IF1, BMPER, CDC37, HEATR3, IDI1, IL13RA1, INO80, KCTD1, LUC7L2, MAP4K4, MCM5, MYO18B, P2RY2, PDE6G, PDLIM5, PLA2G2F, PNPLA4, PRKG2, RAPH1, SLC2A4RG, TCIM, UBXN6
Column: mmc1.pdf-27-NUDT21

Genes (24): ANXA4, ANXA7, AP4S1, CD83, CHMP1B, CRYL1, EDC4, ELAPOR1, GNA14, HSCB, ID3, LIPI, PIGW, POLR3K, PSMG1, PTPRN2, PXMP2, RAB28, RAD52, SLTM, TASOR, THAP11, TRIO, ZIC1
Column: mmc1.pdf-27-HDAC7

Genes (25): ABHD10, ACTL6B, AFF1, CDC50A, CLDN3, DNAL1, DTL, EDF1, FAM111A, FLT3LG, GTF2H4, H3C3, HAS2, IFT46, IL3RA, KLF14, MAP3K4, RBM14, RPL29, STOML2, TGM5, TRIM33, UBE2D2, USP4, WIF1
Column: mmc1.pdf-27-KCNK15-AS1

Genes (22): ALX3, ALYREF, AZIN2, BDH2, COX7B, DHDH, EDC3, H4C15, MYBBP1A, MYOF, PUS3, RIPK4, RUBCN, SENP3, SH3PXD2A, SLC25A2, SRRM1, SRSF7, TCEA1, TENT2, TNPO1, XYLB
Column: mmc1.pdf-27-MID1IP1

Genes (24): AGPAT4, ANAPC5, CA3, COBLL1, EHBP1L1, FBLN2, GIT1, GLYAT, GMDS, GPN1, HOXA10, IL26, IYD, KATNB1, MNX1, NCOA6, PPP1R15A, RPL24, SERPINA10, SLC13A3, TNFRSF10D, TNFRSF19, TNIK, ZC4H2
Column: mmc1.pdf-27-ATP13A1

Genes (24): AGPAT3, AP1M2, ARL2, CENPT, FAM3A, GNPDA2, H1-0, H4C12, HERC1, IPO5, IRF2, KIFC3, LEPROT, NDN, PLIN4, PPP1R9B, RFC4, RFK, SLC39A1, SLC45A1, SLC47A1, TUT1, UBE2E2, USP5
Column: mmc1.pdf-27-LINC00339

Genes (22): ASH2L, C4BPA, CEP135, CHGB, GCNT2, MLIP, MON1B, MTMR9, NECTIN1, NUAK1, PLAAT4, PLAC8, POLR1E, PUS7, RALGAPA1, RTCB, SMURF1, SNX17, SPATA31H1, SUCLG2, TKTL1, YES1
Column: mmc1.pdf-27-H4C4

Genes (21): AKAP8, ALDOC, ARVCF, BDH1, CCR8, DAGLB, DLX3, ENPP7, FAM3B, FMO4, GGT7, H2AC18, HS2ST1, MALRD1, NBPF3, NUMB, PDLIM3, PPM1B, SLC30A2, ZDHHC2, ZNF202
Column: mmc1.pdf-27-ILF2

Genes (22): ACER2, ADHFE1, AGMO, ASXL3, CHIA, EBF1, EPC2, FGF6, HSPA14, JUND, MYL1, ORC1, PHF5A, PLPP3, PRPS2, PTGER3, PTGIR, SURF4, TIMP4, TLE1, TST, WNT2B
Column: mmc1.pdf-27-CLDN4

Genes (23): AMHR2, ANO6, ATG13, COIL, DIAPH3, FZD2, HOXD10, KDM4A, MED12L, NEU3, NUCKS1, PHF1, PIK3R3, PLA1A, PLA2G4D, PSMB7, RAB18, RSPO1, SGO1, TBX2, TXNDC5, ZBTB18, ZBTB7A
Column: mmc1.pdf-28-MMS19

Genes (22): BRMS1, CHTOP, CWF19L1, ECHDC2, FOXO4, GNA13, GPAA1, GSTM2, H2BC11, ME2, MNS1, NDUFA5, NFYA, PIDD1, PLXND1, RPL36, SH3GL1, SLC35B2, SPNS1, TOX3, USF2, XRN1
Column: mmc1.pdf-28-PIGP

Genes (23): AGPAT5, ALKBH5, BMP10, BPIFA1, CBX2, CDC27, CERS5, CERS6, FCGR2C, GRIK1, GRK6, IL38, KANK1, KDM5A, LUZP1, MPHOSPH8, OSBPL3, PPL, PTPRA, SNX6, TUBAL3, VPS18, ZC3H12A
Column: mmc1.pdf-28-L3MBTL3

Paper: PMC12756533 (part 2 of 3)
